Paper: PMC11047706
Gene lists read by software from the paper's tables and supplementary files (Rummagene). Names were converted to human gene symbols, whatever the organism studied; row order is not kept.

Column: animals-14-01193.nxml-Table_1-Gene
Genes (10): AGR2, ATF6, DDIT3, EDEM1, EIF2AK3, HSPA5, IL10, IL4, MUC2, TJP1
